Paper: PMC4567443
Gene lists read by software from the paper's tables and supplementary files (Rummagene). Names were converted to human gene symbols, whatever the organism studied; row order is not kept.

Column: v1.xml-Table_1-Unnamed_0
Genes (17): IL18 CCL11 IL17A LEP POMC IL10 IL4 CCL5 VEGFA IL6 IL5 IL9 CXCL10 CCL2 IL2 IL13 CORT
